Paper: PMC5605198
Gene lists read by software from the paper's tables and supplementary files (Rummagene). Names were converted to human gene symbols, whatever the organism studied; row order is not kept.

Column: elife-26693-fig1-data1.docx-0-Unnamed_0
Caption: therefore in different orders between the two compounds. See also Figure 1—figure supplement 1, **Figure 1—source data 1**  Kinase profiling of OTSSP167 and HTH-01-091 by the International Center for Kinase Profiling (ICKP)
Genes (48): MAPKAPK3, RPS6KB1, CHEK1, MARK3, MAPK9, RPS6KA1, TTBK2, SIK3, SIK2, TTBK1, MAP2K6, PDK1, MARK1, BRSK2, MAP2K1, TLK1, BRSK1, MAPK1, PKD1, DAPK1, DYRK2, MAPK15, SGK1, MELK, MAPKAPK2, CAMK1, MAP2K2, TSSK1B, PKN2, MAPKAPK5, MKNK2, MKNK1, MAPK10, RPS6KA3, STK11, RPS6KA5, MAPK7, PLK1, STK33, DYRK1A, NUAK1, PHKA2, DYRK3, MAPK8, MARK2, MAPK3, CHEK2, MARK4

Column: elife-26693-fig1-data1.docx-0-Unnamed_6
Genes (50): BTK, MAP3K9, STK26, NEK6, CSK, TGFBR1, PTK6, ULK1, HIPK3, PAK6, MAP3K11, EIF2AK3, INSRR, FLT1, DDR2, MAP3K1, RIPK2, IRAK4, HIPK1, HIPK2, OSR1, MAP3K5, TTK, ULK2, PIM3, GCK, INSR, YES1, TEK, SRPK1, STK24, ERBB4, TESK1, PAK2, PIM1, CLK2, WNK1, JAK2, MINK1, ZAP70, TBK1, STK3, IRAK1, PAK4, PIM2, SYK, MAP4K5, PDGFRA, MAP4K3, PAK5

Column: elife-26693.nxml--Kinase
Caption: the two compounds. See also Figure 1—figure supplement 1, Figure 1—source data 1 and **Table 2**  Enzymatic IC50 values of the main targets of HTH-01-091 measured by the International Center for Kinase Profiling (ICKP)PIM3PIM1PIM2RIPK2DYRK3SmMLCKCLK2MELKHIPK2DAPK1
Genes (9): PIM3, PIM1, HIPK2, RIPK2, CLK2, DAPK1, DYRK3, MELK, PIM2
